Source: Rummagene, which extracts columns of genes from supplementary tables. Genes are given as human symbols even where the study used another organism, and not in the table's order.

Genes (11): ATP5PF, F10, F11, F12, F2, F3, F5, F7, F8, F9, MAMLD1
Column: jmg-2023-109510.nxml-Table_1-Family_ID

Paper: PMC10982616
